Paper: PMC9444190
Gene lists read by software from the paper's tables and supplementary files (Rummagene). Names were converted to human gene symbols, whatever the organism studied; row order is not kept.

Column: NIHMS1774417-supplement-Supplementary_Tables_1-3.xlsx-Supplementary_Table_1-ID
Caption: data in library quality, sequencing depth, run-on strategy (PRO-seq or GRO-seq), and pausing index (**Supplementary Tables 1**)
Genes (7): BAG6, CD4, CLIC1, GPANK1, MSH5, PPP1R3A, PRB3
